Paper: PMC5889507
Gene lists read by software from the paper's tables and supplementary files (Rummagene). Names were converted to human gene symbols, whatever the organism studied; row order is not kept.

Column: NIHMS948947-supplement-Table_S7.xlsx-Hoja1-Table_S7_RAP1_Genomic_Binding_Peaks_in_Genes_within_the_PPAR_Signaling_Pathway_Related_to_Figure_7
Caption: et al., 2010 (this site is referred to as F3 in Figure 7A) (see **Table S7**)
Genes (64): ACADL, ACADM, ACOX1, ACOX2, ACOX3, ACSL1, ACSL3, ACSL4, ACSL5, ACSL6, ADIPOQ, ANGPTL4, APOA1, APOA2, APOA5, APOC3, AQP7, CD36, CPT1A, CPT1B, CPT1C, CPT2, CYP27A1, CYP7A1, CYP8B1, DBI, EHHADH, FABP1, FABP2, FABP3, FABP4, FABP5, FABP6, FABP7, FADS2, GK2, HMGCS2, ILK, LPL, ME1, NR1H3, OLR1, PCK1, PCK2, PDPK1, PLTP, PPARA, PPARD, PPARG, RXRA, RXRB, RXRG, SCD, SCD5, SCP2, SLC27A1, SLC27A2, SLC27A4, SLC27A5, SLC27A6, SORBS1, UBA52, UBC, UCP1
